Paper: PMC2801608
Gene lists read by software from the paper's tables and supplementary files (Rummagene). Names were converted to human gene symbols, whatever the organism studied; row order is not kept.

Column: pone.0008667.s004.xls-S3_table_20091022_cc1_2_3_aprio-prj_eeb_costa_genetics_GSS_NHS_iSelect_Delivery_y2008m06d12_prog_compile_iselect_ors_adj_age_ccgrps_1_2_3_sas
Caption: SNPs are shown in Table S3 (all data for all SNPs are shown in **Table S4**)  (5.99 MB XLS)  Click here for additional data file
Genes (281): NEIL3, FANCE, GTF2H1, RAD23B, RDM1, FANCB, EME1, DDB1, HSP90AA1, POLE, SOCS3, ESR1, RAD1, NOS3, HUS1, OGG1, IL16, RPA3, RAD9A, TWIST1, TNFRSF10C, TADA3, PMS1, FAAP24, TRADD, IL1B, ERCC2, IRF2, ITGA2, ICAM1, RAD51, MUS81, HELQ, CETN2, DEFA3, UBE2B, ITGA6, IFNGR2, DDB2, RECQL5, EXO1, JAK3, TICAM1, XRCC4, APEX1, HS6ST1, MNAT1, CHEK1, IRF9, POLK, GTF2H3, TERF2, MBD4, RRM2B, WRN, XAB2, RPA1, DEFA1, IRF4, CCND1, OAS2, LIG3, MSH5, TLR2, TAP2, PRKDC, UBE2N, ITGA4, MSH2, GTF2H5, ERCC8, HS3ST1, DCLRE1B, REV3L, PTEN, CXCL8, IL2, CHEK2, IRF5, RAD51C, TNFSF11, GNS, RECQL, XRCC2, POLL, CCNH, FANCA, BRIP1, TNFRSF1A, SOCS2, THAP12, MYC, HS6ST2, RAD18, NFKB1, MGMT, TREX2, DEFA6, CASP7, NUDT1, VCAM1, FAF1, EME2, BAK1, COXFA4L3, GPC1, RAD54L, TLR9, POLN, IFNB1, UNG, IFNG, ATR, PARP2, MYD88, ITGB3, DCLRE1A, CASP10, EGF, IL10, POLD1, LTA, TREX1, RAD23A, MUTYH, OAS3, FANCM, DEFA4, CTLA4, XRCC5, FAS, ERCC5, TNF, NOL7, FCGR3A, MAD2L2, APEX2, EIF2AK2, MBL2, ERCC6, XRCC3, PARP1, FCGR2A, HS3ST2, CASP3, BIRC5, TLR6, PNKP, ALKBH3, NOTCH2, CASP8, BRD4, CDKN2B, DNAJC3, FANCL, NOTCH1, SDC1, CASP9, CDKN2A, GPC4, CD83, OAS1, MPG, TLR3, TNFSF10, IL6, TERF1, SMUG1, POLG, CXCR2, PMS2, RAD50, FEN1, SFRP1, SPARC, TLR4, LIG4, TLR5, CHAF1A, HIF1A, CASP2, SULF1, TLR7, ATM, HSPG2, SDC3, RPA4, MSH3, PRDM1, CDH1, MMS19, ITGA7, DUT, RPA2, DMC1, MRE11, NEIL1, ITGB1, ITGB4, POLQ, FANCG, DCLRE1C, IRF7, ERCC3, TERT, BRCA1, CADM1, UBE2A, MSH6, TDG, TLR8, RAD51D, IL1A, IRF3, RRAD, IL1RN, XRCC1, XPC, LIG1, FANCF, POLM, PCNA, RAD52, IL5, LTF, HS2ST1, POLI, UBE3A, CDK7, XPA, CDKN1A, TGFBR1, ERCC1, FANCC, RAD17, TP53, NBN, FANCD2, POLH, TDP1, XRCC6, FURIN, RNASEL, H2AX, B3GAT3, TMC6, BLM, RAD54B, GPC3, IRF1, FASLG, B4GALT7, TNFRSF14, NOL4, MLH1, APTX, SULF2, BRCA2, REV1, UBE2V2, NFKB2, RARB, CYBA, SDC2, ERCC4, ESR2, CASP6, MLH3, TOPBP1, LAMA4, DEFA5, MSH4, RECQL4, SDC4, SPO11, GTF2H4, TP73, NEIL2, CAMP, POLB, RB1
